Gene lists read by software from the paper's tables and supplementary files (Rummagene). Names were converted to human gene symbols, whatever the organism studied; row order is not kept.

Genes (9): CAMKV, COL16A1, DNAJC1, KLHL29, PACS1, PSAT1, PURG, TMEM18, WRN
Column: media-2.xlsx-BMI_F1_SNP-clossest_gene; media-2.xlsx-BMI_F1_SNP-hgnc_id; media-2.xlsx-BMI_F1_SNP-ensembl_gene_id; media-2.xlsx-PCa_F1_SNP-clossest_gene; media-2.xlsx-PCa_F1_SNP-hgnc_id; and 1 more
Caption: annotations (truncated to 10 if more than 20 enriched annotations). See detailed result in **Table S4**

Genes (8): ADCY3, ARPC3, CMSS1, IGF1, PDE10A, PPTC7, SEL1L, ZNF366
Column: media-2.xlsx-BMI_F4_SNP-clossest_gene; media-2.xlsx-BMI_F4_SNP-hgnc_id; media-2.xlsx-BMI_F4_SNP-ensembl_gene_id
Caption: annotations (truncated to 10 if more than 20 enriched annotations). See detailed result in **Table S4**

Genes (9): CDKAL1, CDKN2A, CLINT1, FGD5, INA, MAP4, NUP160, STIP1, USP3
Column: media-2.xlsx-BMI_F7_SNP-clossest_gene; media-2.xlsx-BMI_F7_SNP-hgnc_id; media-2.xlsx-BMI_F7_SNP-ensembl_gene_id
Caption: annotations (truncated to 10 if more than 20 enriched annotations). See detailed result in **Table S4**

Genes (10): FBXO32, HEXIM2, HIP1R, HMGA2, LCORL, LLPH, PAPPA2, PIEZO1, SBNO1, TEAD3
Column: media-2.xlsx-height_F2_SNP-clossest_gene; media-2.xlsx-height_F2_SNP-hgnc_id; media-2.xlsx-height_F2_SNP-ensembl_gene_id
Caption: annotations (truncated to 10 if more than 20 enriched annotations). See detailed result in **Table S4**

Genes (7): EXD1, HERPUD2, MCPH1, MKX, PRDM6, SPSB1, TBX20
Column: media-2.xlsx-height_F6_SNP-clossest_gene; media-2.xlsx-height_F6_SNP-hgnc_id; media-2.xlsx-height_F6_SNP-ensembl_gene_id
Caption: annotations (truncated to 10 if more than 20 enriched annotations). See detailed result in **Table S4**

Genes (10): CCDC71L, CCL27, KPNA3, MBL2, MROH2B, MRTFA, MT1B, NAE1, PRKG1, WIPI1
Column: media-2.xlsx-height_F11_SNP-clossest_gene; media-2.xlsx-height_F11_SNP-hgnc_id; media-2.xlsx-height_F11_SNP-ensembl_gene_id
Caption: annotations (truncated to 10 if more than 20 enriched annotations). See detailed result in **Table S4**

Genes (9): ADAMTSL1, BCAS1, FAM171B, FCGRT, IP6K2, MFAP4, NEK4, TRPM8, WFIKKN2
Column: media-2.xlsx-RA_F86_SNP-clossest_gene; media-2.xlsx-RA_F86_SNP-hgnc_id; media-2.xlsx-RA_F86_SNP-ensembl_gene_id
Caption: annotations (truncated to 10 if more than 20 enriched annotations). See detailed result in **Table S4**

Genes (8): ALPL, FLT3LG, IL12B, ITGA9, MAMSTR, PHGDH, PLCD1, RALGDS
Column: media-2.xlsx-RA_F75_SNP-clossest_gene; media-2.xlsx-RA_F75_SNP-hgnc_id; media-2.xlsx-RA_F75_SNP-ensembl_gene_id
Caption: annotations (truncated to 10 if more than 20 enriched annotations). See detailed result in **Table S4**

Genes (9): B3GNT2, CWC27, HUS1B, IBSP, NARS2, NFATC1, OR4A47, PDIA4, RAB31
Column: media-2.xlsx-RA_F76_SNP-clossest_gene; media-2.xlsx-RA_F76_SNP-hgnc_id; media-2.xlsx-RA_F76_SNP-ensembl_gene_id
Caption: annotations (truncated to 10 if more than 20 enriched annotations). See detailed result in **Table S4**

Genes (7): ABO, ALPL, GBGT1, OBP2B, RAP1GAP, SURF4, SURF6
Column: media-2.xlsx-PCa_F55_SNP-clossest_gene; media-2.xlsx-PCa_F55_SNP-hgnc_id; media-2.xlsx-PCa_F55_SNP-ensembl_gene_id
Caption: annotations (truncated to 10 if more than 20 enriched annotations). See detailed result in **Table S4**

Genes (6): BAZ2B, DUSP15, FOXE1, MAP3K5, RUNX3, ZNF366
Column: media-2.xlsx-PCa_F58_SNP-clossest_gene; media-2.xlsx-PCa_F58_SNP-hgnc_id; media-2.xlsx-PCa_F58_SNP-ensembl_gene_id
Caption: annotations (truncated to 10 if more than 20 enriched annotations). See detailed result in **Table S4**

Genes (6): ALKAL2, FTO, MC4R, PMAIP1, SPDEF, TMEM18
Column: media-3.xlsx-BMI_F1_SNP-clossest_gene; media-3.xlsx-BMI_F1_SNP-hgnc_id; media-3.xlsx-BMI_F1_SNP-ensembl_gene_id; media-3.xlsx-height_F1_SNP-clossest_gene; media-3.xlsx-height_F1_SNP-hgnc_id; and 1 more

Genes (9): FAM184B, GH2, GIP, IGF1R, KDM4B, LCORL, MAP3K3, NFIB, SCN4A
Column: media-3.xlsx-BMI_F2_SNP-clossest_gene; media-3.xlsx-BMI_F2_SNP-hgnc_id; media-3.xlsx-BMI_F2_SNP-ensembl_gene_id; media-3.xlsx-height_F2_SNP-clossest_gene; media-3.xlsx-height_F2_SNP-hgnc_id; and 1 more

Genes (6): CCDC170, FAM3C, RSPO3, SEPTIN5, SPTBN1, WNT16
Column: media-3.xlsx-BMI_F4_SNP-clossest_gene; media-3.xlsx-BMI_F4_SNP-hgnc_id; media-3.xlsx-BMI_F4_SNP-ensembl_gene_id

Genes (7): CITED2, FNTB, KIT, KLF1, NPRL3, SYCE2, TMPRSS6
Column: media-3.xlsx-height_F8_SNP-clossest_gene; media-3.xlsx-height_F8_SNP-hgnc_id; media-3.xlsx-height_F8_SNP-ensembl_gene_id

Genes (10): ALPL, CHST2, CLK2, DDX1, FGF10, MECOM, RAP1GAP, STAT5B, UBQLN4, ZNF365
Column: media-3.xlsx-RA_F59_SNP-clossest_gene; media-3.xlsx-RA_F59_SNP-hgnc_id; media-3.xlsx-RA_F59_SNP-ensembl_gene_id

Genes (7): CD226, DOK6, GSDMB, MED24, MYLK2, PKD1L3, TUBGCP6
Column: media-3.xlsx-RA_F57_SNP-clossest_gene; media-3.xlsx-RA_F57_SNP-hgnc_id; media-3.xlsx-RA_F57_SNP-ensembl_gene_id

Genes (9): ANAPC1, CERS3, LONRF1, METAP2, NFIC, NR3C2, SNTB1, TMEM212, ZIC1
Column: media-3.xlsx-PCa_F53_SNP-clossest_gene; media-3.xlsx-PCa_F53_SNP-hgnc_id; media-3.xlsx-PCa_F53_SNP-ensembl_gene_id

Genes (9): ATP1B2, CHRNB1, EIF4A1, SHBG, SPEM1, TNFSF12, TP53, WRAP53, XYLB
Column: media-3.xlsx-PCa_F95_SNP-clossest_gene; media-3.xlsx-PCa_F95_SNP-hgnc_id; media-3.xlsx-PCa_F95_SNP-ensembl_gene_id

Genes (7): ANKRD55, FCGR2A, FCGR2B, FCGR2C, FCGR3B, FCRLA, TNFRSF13B
Column: media-3.xlsx-PCa_F27_SNP-clossest_gene; media-3.xlsx-PCa_F27_SNP-hgnc_id

Genes (6): ANKRD55, FCGR2A, FCGR2B, FCGR3B, FCRLA, TNFRSF13B
Column: media-3.xlsx-PCa_F27_SNP-ensembl_gene_id

Paper: PMC10081403
